Gene lists read by software from the paper's tables and supplementary files (Rummagene). Names were converted to human gene symbols, whatever the organism studied; row order is not kept.

Genes (271): ABCB9, ABHD17B, ACOT7, ADGRE1, ADGRF4, ADGRG2, AGPAT2, AKAP9, AKR1E2, ALDOC, ALG14, AMY2B, ANKEF1, ANKRD17, ANXA1, AOX1, ARHGEF19, ARID1B, ATG12, ATP11A, ATXN7, BAD, BAG1, BCL2L2-PABPN1, BDNF, BMPER, BORCS8-MEF2B, BRSK1, C1orf116, C21orf91, C2orf72, C5AR1, CCDC125, CCDC74B, CCL5, CCNJL, CCT4, CDC14A, CDC14B, CDCA3, CDCA7, CDKN2C, CERS2, CHCHD10, CLDN2, CLIP2, CMTR2, COX7B, COXFA4L3, CPSF6, CRYM, CTBS, CYP4F11, DAB2IP, DCAF17, DDX10, DDX49, DERA, DHRS7B, DHX35, DIAPH2, DLG3, DLX4, DNAAF3, DNAJB5, DPP3, DSTN, DYM, EBP, ECHDC3, ECM1, EFCAB11, ELL3, ELOA, EP400, EXOSC10, FANCM, FARSA, FBXO16, FBXO25, FLAD1, FNIP1, FOSB, FRMD8, FSD1L, GABARAPL1, GCDH, GCSH, GLIPR2, GMEB2, GNB1L, GON4L, GPX4, GRAMD2B, GRHL1, GTF2H4, HES6, HIPK3, HIVEP2, HNF1A, HSP90B1, HTATSF1, HYKK, IFI44L, IL6, INCENP, INTS7, IPO4, ITGB7, ITPR1, JADE3, JMJD7, KANK2, KCMF1, KGD4, KIF1A, KIZ, KLC3, KMT5B, KRT18, KRTCAP3, LAMTOR5, LCA5, LDHD, LMNB2, LPAR2, LRBA, LRRFIP1, LTAP1, MAD1L1, MAP1LC3A, MAP2K7, MARVELD3, MAST4, MCM3AP, MED22, MED6, MEIOB, METTL6, MGAT4A, MIGA2, MMP7, MRPS24, MTFR2, MX1, MYH14, N4BP2, NAA20, NAE1, NCALD, NDUFA5, NDUFS1, NELFA, NFXL1, NIPA1, NKIRAS1, NMRK1, NMT2, NOSIP, NPHP1, NPHP3, NSD1, NTS, NUDT2, OCLN, OXNAD1, PADI1, PAPLN, PARD6A, PARP11, PCGF2, PCNX4, PDE4A, PDE8B, PEDS1, PEX7, PGAP3, PGBD3, PHF11, PIGB, PLA2G4C, PLA2R1, PLEKHB1, PLEKHG5, PNPLA6, PPP3CA, PRKAB2, PRKAG1, PROSER1, PSORS1C1, PUS7, RABL2B, RAD17, RAP1A, RASGRP3, REV3L, RGMB, RIN2, RMI2, RNF103-CHMP3, RREB1, RTEL1, SAXO6, SCMH1, SCML1, SDAD1, SEMA4G, SERAC1, SERPINA5, SH3BGR, SHANK2, SHF, SIAE, SLC10A7, SLC12A8, SLC30A4, SLC39A10, SLFN13, SMAD4, SMARCA2, SMARCB1, SMPDL3B, SNRPA, SOD2, SPATS2, SPNS2, SRCIN1, SRGAP3, SRGN, SSX2IP, STAMBPL1, STAT4, STK26, STK33, STPG1, STRBP, SUB1, SYNGAP1, TET2, TFCP2, THG1L, TICAM2, TICRR, TIMM29, TLE4, TMEM192, TMEM254, TMEM69, TNIP1, TRANK1, TRAPPC11, TRIM5, TRMT6, TRPM4, TYK2, UFM1, UNG, UPK3B, USH1C, USP11, USP20, USP53, VSTM2L, XPNPEP1, XPO7, ZGRF1, ZNF142, ZNF599, ZNF605, ZSCAN12, ZSCAN31
Column: 42003_2021_2095_MOESM20_ESM.xlsx-Figure_2c-Gene_Name
Caption: A549 cells (MOI 2). Source data for Fig. 2 is provided in Supplementary Data **18**  Supplementary Data 18

Genes (12): CELF2, EIF4B, ELAVL1, FMR1, HNRNPA1, KHDRBS1, LIN28A, PABPC1, PPIE, RBM24, TIAL1, ZRANB2
Column: 42003_2021_2095_MOESM1_ESM.pdf-2-Unnamed_4; 42003_2021_2095_MOESM1_ESM.pdf-3-Unnamed_4
Caption: other viruses (Fig. 2b and Supplementary Data 5a, b), including neutrophil and granulocyte activation, interleukin-**1**  Supplementary Information

Genes (1786): A4GALT, AAK1, AAR2, ABCA2, ABCA3, ABCB9, ABCC1, ABCC10, ABCD3, ABHD1, ABHD14B, ABHD17B, ABHD18, ABHD6, ABL2, ABLIM1, ABR, ACACA, ACAP3, ACER2, ACOT11, ACOT7, ACOX1, ACSF2, ACSF3, ACTR1A, ACTR3B, ADAMTS10, ADAMTS9, ADAR, ADAT2, ADCY7, ADD2, ADGRB2, ADGRE1, ADGRF4, ADGRG2, ADNP, AFF1, AFTPH, AGBL2, AGBL3, AIFM3, AK4, AKAP9, AKR1E2, AKT1S1, ALAD, ALDH16A1, ALDOC, ALG14, ALG9, ALOXE3, AMBRA1, AMOTL1, AMOTL2, AMY2B, ANAPC16, ANAPC4, ANK3, ANKEF1, ANKHD1-EIF4EBP3, ANKRD12, ANKRD17, ANKRD18A, ANKRD37, ANKRD6, ANKS6, ANXA1, ANXA6, AOX1, AP2A2, APAF1, APBB1, APLF, APOL1, ARAP1, ARF4, ARFIP1, ARHGAP12, ARHGAP21, ARHGAP27, ARHGAP33, ARHGAP44, ARHGAP5, ARHGAP8, ARHGEF1, ARHGEF10L, ARHGEF11, ARHGEF18, ARHGEF2, ARHGEF3, ARHGEF7, ARID1B, ARID5A, ARL13B, ARL4C, ARL5A, ARL6, ARL6IP4, ARLN, ARMC5, ARMCX3, ARMCX5, ARNT2, ARPC4-TTLL3, ARRB1, ARRB2, ARSK, ASAP1, ASB13, ASCC2, ASH2L, ASIC1, ASPHD1, ASRGL1, ASS1, ASTN2, ATF1, ATF3, ATF7, ATF7IP, ATG12, ATG4A, ATG5, ATG9A, ATL1, ATMIN, ATOSA, ATOSB, ATP11A, ATP2A1, ATP2B1, ATP5F1E, ATP6V0A1, ATP6V1H, ATP8B3, ATRX, ATXN2L, ATXN7, AUNIP, AURKAIP1, AUTS2, AXL, B4GALT2, BAD, BAG1, BARX1, BATF2, BAZ2A, BBLN, BBS5, BCAM, BCAR3, BCKDHB, BCL2L1, BCL2L2-PABPN1, BCL6, BCOR, BDNF, BFSP1, BICD2, BIN1, BIRC7, BIVM, BKGD, BLM, BMP2K, BMPER, BORCS5, BORCS7, BORCS8, BORCS8-MEF2B, BRCC3, BRD2, BRI3, BRSK1, BTBD19, BTN2A1, BTRC, C10orf88, C11orf58, C14orf93, C1GALT1, C1QTNF6, C1orf116, C21orf58, C21orf91, C22orf39, C2orf72, C3orf18, C5AR1, C6orf136, C6orf52, C8orf33, C9orf72, CACNA1H, CACTIN, CALCOCO1, CALML4, CAMK1, CAMK2G, CAMKK2, CAMSAP2, CARF, CASP4, CASP6, CASP8AP2, CASP9, CBFA2T2, CBS, CCDC125, CCDC134, CCDC136, CCDC28B, CCDC61, CCDC74B, CCDC78, CCDC80, CCDC91, CCL5, CCN5, CCNDBP1, CCNE1, CCNF, CCNJL, CCNO, CCP110, CCS, CCT4, CD109, CD274, CD40, CD74, CDADC1, CDC14A, CDC14B, CDC42SE2, CDC45, CDCA3, CDCA7, CDKL5, CDKN1C, CENPO, CEP15, CEP162, CEP290, CEP43, CEP44, CEP57, CEP70, CEP95, CERS1, CERS2, CERS4, CFAP68, CGRRF1, CHCHD10, CHD4, CHD8, CHD9, CHEK2, CHMP7, CHRAC1, CHRNB1, CHST11, CHST15, CHTF18, CIAO3, CIMAP1B, CINP, CKMT1A, CLCC1, CLDN2, CLIP2, CLIP4, CLN3, CLPB, CLSTN1, CLUH, CLYBL, CMC2, CMTM7, CMTM8, CMTR2, CNBP, CNEP1R1, CNOT12, CNOT3, CNOT4, CNTROB, COASY, COBL, COCH, COG2, COG4, COG5, COG6, COL12A1, COPS2, COPZ2, COQ10A, COQ8A, CORO7, CORO7-PAM16, COX11, COX7B, COXFA4L3, CPA4, CPEB1, CPEB2, CPNE2, CPSF6, CPT1B, CPVL, CRB3, CRBN, CREB3L4, CREBRF, CRNKL1, CRTC1, CRYM, CSDE1, CSF3, CSNK1G3, CTBS, CTDSPL, CTH, CTIF, CTNNBIP1, CTNS, CTPS2, CTSB, CTTN, CUL3, CUL7, CUTA, CUX1, CWC15, CX3CL1, CYB561, CYB561D2, CYB5B, CYB5D1, CYB5R2, CYFIP2, CYLD, CYP2R1, CYP3A5, CYP4F11, CYP4V2, DAB2IP, DAG1, DBNDD1, DBP, DCAF17, DCAF6, DCTN1, DDAH2, DDC, DDX10, DDX19B, DDX42, DDX49, DDX56, DEDD2, DENND1C, DEPDC7, DEPTOR, DET1, DGCR2, DGKA, DGKZ, DHRS11, DHRS13, DHRS7B, DHRS9, DHX29, DHX35, DHX37, DHX40, DIAPH1, DIAPH2, DIAPH3, DICER1, DIDO1, DIP2A, DIS3, DIS3L, DKK3, DLG3, DLG4, DLX4, DMAP1, DMXL2, DNA2, DNAAF19, DNAAF3, DNAJB5, DNAJC14, DNAJC16, DNAJC25, DNAL1, DNMBP, DNMT3A, DOK1, DOK4, DONSON, DPM3, DPP3, DPYSL3, DRAM1, DRAP1, DRC9, DROSHA, DSN1, DSTN, DTNB, DTNBP1, DTWD2, DUS2, DUSP18, DUSP23, DUSP28, DUSP7, DUT, DYM, E2F5, E2F6, E2F8, EBP, ECHDC3, ECM1, EDC4, EEF1AKMT2, EEF1AKMT3, EEF2KMT, EEPD1, EFCAB13, EFEMP1, EFNA4, EGFL7, EIF1AD, EIF2AK4, EIF2B5, EIF4E, EIF4ENIF1, ELL, ELL3, ELMOD3, ELOA, EMC10, EME1, EMILIN2, ENAH, ENG, ENKD1, ENO2, ENOX2, EP400, EPB41, EPG5, EPHB2, EPHB4, EPOR, ERBB2, ERBB3, ERBIN, ERCC6L, ERI1, ERI3, ERMP1, ERV3-1, ESAM, ESCO1, ESPL1, ETNK2, ETS1, EVC, EXD2, EXD3, EXOC8, EXOSC1, EYA4, F12, FAAP20, FAAP24, FAH, FAM110B, FAM120A, FAM13A, FAM149A, FAM161A, FAM161B, FAM169A, FAM193A, FAN1, FANCD2, FANCI, FANCL, FANCM, FANK1, FAR1, FARP1, FBL, FBXL12, FBXL16, FBXL19, FBXO16, FBXO22, FBXO25, FBXO32, FBXO36, FBXO38, FBXW10B, FBXW5, FCHSD1, FERMT2, FGD4, FGFBP1, FGFR3, FGFR4, FHIP1B, FHIT, FHL1, FHOD1, FHOD3, FIG4, FILIP1, FIRRM, FKBP5, FLAD1, FLNB, FLT3LG, FMNL1, FNBP1, FNDC3A, FNIP1, FOSB, FOXJ3, FOXM1, FOXN2, FOXN3, FOXO3, FOXP4, FOXRED2, FPGS, FRMD8, FRS2, FSD1L, FUOM, FXYD5, GAA, GABARAP, GABARAPL1, GABRA5, GABRB3, GAL3ST1, GALK1, GART, GATAD2A, GATC, GBGT1, GBP2, GCA, GCAT, GCH1, GCSH, GDPD1, GFER, GFRA1, GGACT, GHDC, GIN1, GIPR, GIT2, GJB2, GJC1, GK, GLB1L2, GLI4, GLIPR2, GMEB2, GMPPB, GNB1L, GNB2, GNL1, GNS, GOLGA3, GOLGA7, GON4L, GPANK1, GPATCH11, GPBP1L1, GPCPD1, GPN1, GPNMB, GPR108, GPRASP3, GPSM1, GPX4, GRAMD4, GRB10, GRB7, GRHL1, GRPEL2, GSDMD, GSTK1, GSTM3, GSTZ1, GTF2A2, GTF2H4, GTPBP10, GYG1, H3-3A, HAPLN3, HARS2, HAUS8, HAVCR1, HBP1, HDAC11, HDAC2, HDAC5, HECTD1, HECTD3, HELB, HELLS, HEMK2, HERC3, HERC4, HERC6, HGSNAT, HHAT, HID1, HINT2, HIPK3, HIVEP2, HIVEP3, HLA-C, HLA-F, HLCS, HLTF, HMG20A, HMGB1, HMGB2, HMGCL, HMGXB4, HMSD, HNF1A, HNF4A, HNRNPA1, HNRNPD, HOGA1, HOOK3, HORMAD1, HOXA3, HOXB3, HPS4, HROB, HSF2, HSP90B1, HSPA8, HSPD1, HTATSF1, HYAL3, HYKK, IARS2, IDNK, IFI16, IFI44L, IFIT3, IFNAR2, IFRD1, IFT122, IFT172, IFT38, IFT54, IFT80, IFT88, IGBP1, IGFLR1, IGSF3, IGSF8, IKBKB, IL11, IL12A, IL15RA, IL1RAP, IL6, IL6R, INCENP, INTS1, INTS14, INTS3, INTS6, INTS7, INTS9, INVS, IPO4, IPO5, IQCK, IRGQ, ITFG1, ITGB3BP, ITGB4, ITGB7, ITPK1, ITPR1, ITPR3, IVNS1ABP, JADE3, JDP2, JMJD7, JMJD8, JUP, KANK1, KANK2, KANSL2, KANSL3, KAT2A, KAT6A, KAT6B, KAZALD1, KBTBD4, KCMF1, KCNG1, KCNMB3, KCNS3, KCTD18, KDM3A, KDM5D, KEAP1, KGD4, KIAA0232, KIAA0319, KIAA0586, KIAA1671, KIF1A, KIF20B, KIF21A, KIF2C, KIFAP3, KIN, KIZ, KLC3, KLF16, KLF4, KLHDC4, KLHDC9, KLHL21, KLHL7, KMT2B, KMT2E, KMT5B, KRIT1, KRT18, KRT8, KRT80, KRTCAP3, L3MBTL2, LAMB1, LAMB2, LAMTOR5, LARS2, LBR, LCA5, LCAT, LDB1, LDHD, LEAP2, LEMD2, LGALS3, LIMA1, LIMCH1, LIN37, LIPT1, LIPT2, LITAF, LMF2, LMNB2, LMO4, LPAR2, LRBA, LRIG1, LRP12, LRP4, LRP6, LRPAP1, LRRC20, LRRC27, LRRC37A3, LRRC41, LRRC42, LRRC46, LRRC49, LRRC57, LRRC75B, LRRC8A, LRRFIP1, LRRK1, LRRK2, LSM6, LSMEM1, LTAP1, LTB4R, LUZP1, LYRM1, LZTFL1, LZTS2, MAD1L1, MADD, MAGI3, MAGT1, MAP1LC3A, MAP1S, MAP2K4, MAP2K7, MAP3K14, MAP3K4, MAP3K6, MAP4, MAP4K2, MAPDA, MAPK8IP2, MAPKAP1, MAPKAPK2, MAPKAPK3, MAPRE2, MARK4, MARVELD3, MAST2, MAST4, MATCAP1, MATN2, MAX, MB, MBD3, MBOAT2, MCCC1, MCM10, MCM3, MCM3AP, MCOLN1, MCOLN3, MCRIP1, ME3, MED16, MED22, MED23, MED24, MED6, MED7, MEF2D, MEGF6, MEIOB, MEIS1, MELK, MEMO1, METTL13, METTL6, MFSD2A, MGAT1, MGAT4A, MICAL2, MICB, MIER1, MIGA2, MIMS1, MINDY2, MINDY4, MINK1, MIOS, MKLN1, MKNK2, MKRN3, MLLT3, MMAB, MMP17, MMP7, MNMIP1, MOAP1, MOB2, MOB3C, MON1A, MORN4, MOSMO, MOV10, MPDZ, MPHOSPH9, MPND, MPP3, MPST, MRAS, MROH1, MRPL19, MRPS24, MRS2, MRTFB, MSH2, MSL2, MSMO1, MSX2, MTAP, MTCL3, MTERF1, MTERF4, MTFR1L, MTFR2, MTHFSD, MTMR2, MTMR3, MTRES1, MTUS1, MVB12A, MX1, MXRA7, MYCBP2, MYH14, MYLK, MYNN, MYO18A, MYO5B, MYO9A, MYOM2, MYOM3, N4BP2, NAA20, NAA40, NAB2, NAE1, NAGK, NAGPA, NANOS1, NAPEPLD, NAPRT, NAV1, NAV2, NBN, NBR1, NCBP3, NCF2, NCKAP1, NCKIPSD, NCOA3, NCOA6, NCOA7, NDC1, NDOR1, NDRG4, NDST2, NDUFA13, NDUFA5, NDUFAF3, NDUFB1, NDUFC2, NDUFS1, NDUFS7, NECAP1, NEDD1, NEDD4L, NEIL2, NELFA, NEMF, NETO2, NFATC1, NFATC3, NFKBID, NFS1, NFXL1, NGLY1, NHS, NHSL1, NIPA1, NKIRAS1, NKRF, NLE1, NMD3, NMRK1, NMT2, NNT, NOL10, NOL8, NOP2, NOSIP, NPDC1, NPEPL1, NPHP1, NPHP3, NPIPB3, NPIPB4, NR3C1, NRDC, NRGN, NRIP1, NRM, NSD1, NSMF, NTF4, NTS, NUCB1, NUDT13, NUDT2, NXPE3, NXPH4, OAS2, OAZ3, OCLN, OCRL, OLFM1, OLFM2, OPLAH, ORC1, OSBP2, OSR2, OTUD5, OXNAD1, P2RY2, P3H3, PAAF1, PACS2, PACSIN3, PADI1, PAK4, PALLD, PAN2, PANK2, PAPLN, PAQR3, PARD6A, PARP11, PARP8, PARP9, PAXBP1, PBLD, PBX2, PC, PCBP4, PCGF2, PCNT, PCNX4, PCTP, PCYOX1L, PDCD2, PDCD5, PDCD6, PDCD6IP, PDE4A, PDE8A, PDE8B, PDK1, PDP1, PDP2, PDSS2, PEDS1, PELP1, PEPD, PEX11G, PEX12, PEX16, PEX7, PFKM, PGAP3, PGBD3, PGF, PHACTR4, PHAF1, PHC1, PHETA1, PHF11, PHLDB1, PHLPP2, PHTF2, PIAS1, PICALM, PICK1, PIDD1, PIGB, PIGO, PIGV, PIK3C2B, PIK3CB, PIK3IP1, PIK3R1, PILRA, PIM2, PINX1, PIP4P2, PIP5K1A, PIR, PISD, PLA2G15, PLA2G4C, PLA2R1, PLAAT3, PLBD2, PLCB3, PLCB4, PLCD1, PLCD4, PLCG1, PLD2, PLEKHA5, PLEKHA8, PLEKHB1, PLEKHF1, PLEKHG5, PLEKHG6, PLXNA1, PMF1-BGLAP, PML, PMS2, PNKP, PNP, PNPLA6, PNPLA8, POFUT2, POGLUT2, POGLUT3, POGZ, POLA2, POLD1, POLDIP3, POLE3, POLM, POLR1H, POLR2B, POLR2J2, POLR3D, POLR3G, POM121, POMT1, PORCN, POU2F1, PPAN, PPARA, PPARD, PPAT, PPM1D, PPM1N, PPP1R12C, PPP1R13L, PPP1R1C, PPP1R21, PPP1R9A, PPP2R2D, PPP2R3C, PPP3CA, PPP6R2, PRCC, PREB, PRELID2, PREX1, PRICKLE1, PRIM2, PRIMPOL, PRKAB2, PRKAG1, PRKAG2, PRKAR1B, PRKCD, PRKCI, PRKD1, PRKD2, PRKRIP1, PROC, PRODH, PROSER1, PRPF38B, PRPF40B, PRR13, PRR14, PRR19, PRR5, PRR7, PRRT2, PRSS16, PRSS23, PRXL2A, PRXL2B, PSD3, PSENEN, PSMB5, PSMB8, PSMG1, PSORS1C1, PSTK, PTAR1, PTBP2, PTBP3, PTCH1, PTK7, PTP4A3, PTPN13, PTPN6, PTPRA, PTPRF, PTPRS, PTPRU, PUM1, PUS7, PWWP2B, PXK, PXMP4, PYGO1, QRICH2, R3HDM2, RAB11FIP4, RAB11FIP5, RAB26, RAB27A, RAB28, RAB30, RAB35, RAB37, RAB8B, RABGAP1, RABGGTA, RABL2B, RABL3, RACGAP1, RAD17, RAD23A, RAD50, RAD51AP1, RAD51D, RAD9A, RALGPS1, RANBP17, RAP1GAP, RASAL2, RASL11A, RASSF10, RASSF4, RAVER1, RBBP6, RBBP7, RBM12B, RBM15, RBM19, RBM23, RBM24, RBM47, RBMS1, RBPJ, RCAN3, RCC2, RCCD1, RDH13, RDH5, RDM1, RELL2, REPS2, REV3L, RGL3, RGMB, RGS12, RGS14, RGS20, RGS3, RHOBTB1, RHOBTB2, RHPN1, RIC3, RICTOR, RIGI, RIN2, RIPOR1, RMDN2, RMDN3, RMI2, RNASEH1, RNASEK, RNF103-CHMP3, RNF111, RNF121, RNF123, RNF126, RNF146, RNF217, RNF24, RNF40, RNF43, RNF8, RNFT2, RNMT, ROBO1, RPGR, RPH3AL, RPL15, RPL6, RPS19BP1, RPS9, RPSA2, RPUSD1, RREB1, RRP12, RRP8, RSPRY1, RTEL1, RTKN, RUFY1, RWDD1, RWDD2A, S100A13, S1PR3, S1PR5, SAC3D1, SAMD11, SAP130, SAXO6, SBNO1, SCAMP1, SCAMP5, SCAND1, SCG5, SCLY, SCMH1, SCML1, SCML2, SCNN1A, SCNN1D, SCOC, SCRIB, SDAD1, SEC14L4, SEC23A, SEC24C, SEC24D, SEC61A2, SELENON, SEMA4B, SEMA4D, SEMA4G, SENP8, SERAC1, SERPINA1, SERPINA5, SERPINB7, SERPINF1, SESN1, SET, SETD1B, SETD9, SETX, SFI1, SFXN3, SGK3, SGMS2, SH2B1, SH3BGR, SH3BP1, SH3BP5, SH3D19, SH3TC1, SHANK2, SHC1, SHF, SHISA5, SHOX2, SIAE, SIMC1, SIN3A, SIPA1, SIPA1L2, SIRT2, SLC10A7, SLC12A4, SLC12A8, SLC16A3, SLC19A3, SLC22A17, SLC23A1, SLC23A2, SLC25A13, SLC25A26, SLC27A5, SLC29A1, SLC29A4, SLC2A3, SLC30A4, SLC35A2, SLC35A3, SLC35A4, SLC35A5, SLC35E2B, SLC35F6, SLC35G2, SLC37A4, SLC38A12, SLC38A6, SLC39A10, SLC39A14, SLC3A1, SLC41A2, SLC44A2, SLC44A3, SLC52A3, SLC61A1, SLC75A1, SLC9A5, SLC9A6, SLFN13, SLK, SMAD1, SMAD4, SMARCA2, SMARCA4, SMARCB1, SMARCC2, SMC6, SMIM12, SMIM19, SMIM8, SMPDL3B, SMTN, SMUG1, SMURF1, SNCG, SNRPB, SNRPB2, SNX21, SNX25, SOCS4, SOCS7, SOD2, SOX15, SP140L, SPACA6, SPACA9, SPAG1, SPATS2, SPATS2L, SPHK1, SPIDR, SPINT1, SPMIP4, SPOP, SPPL2A, SRCAP, SRCIN1, SREBF1, SRGAP3, SRGN, SRPK1, SS18L1, SS18L2, SSB, SSBP2, SSBP3, ST3GAL4, ST6GAL2, ST6GALNAC6, STAMBP, STAMBPL1, STAT4, STEAP3, STIL, STK11IP, STK26, STK33, STK40, STPG1, STRBP, STX5, STXBP1, STXBP2, SUB1, SULT1A1, SUOX, SUPT3H, SUV39H2, SVIL, SYDE1, SYNC, SYNE1, SYNE4, SYNGAP1, SYNPO, SYVN1, TAB2, TADA3, TAGLN, TASP1, TAX1BP1, TBC1D15, TBC1D2, TBC1D23, TBC1D7, TBC1D8, TBCEL, TBCK, TBL1XR1, TC2N, TCEAL1, TCF12, TCF20, TCF7, TCIRG1, TCP11L1, TEDC1, TET2, TEX2, TEX264, TEX9, TFCP2, TFEB, THADA, THG1L, THNSL1, THRA, THSD4, THTPA, THUMPD1, TICAM2, TICRR, TIGD7, TIMELESS, TIMM29, TJAP1, TLCD5, TLE4, TLE5, TLK2, TLR6, TM2D2, TM4SF19, TM9SF4, TMBIM4, TMC5, TMC6, TMEM116, TMEM127, TMEM145, TMEM150A, TMEM161A, TMEM164, TMEM170A, TMEM182, TMEM192, TMEM201, TMEM214, TMEM231, TMEM243, TMEM250, TMEM254, TMEM268, TMEM39A, TMEM39B, TMEM44, TMEM51, TMEM68, TMEM69, TMEM80, TMEM92, TMEM94, TMEM98, TMTC2, TMUB1, TNFRSF11A, TNFSF12, TNFSF13, TNIP1, TNIP2, TNPO2, TNRC6A, TNRC6B, TNS3, TOMM40, TOP3B, TOX2, TP53BP1, TP53BP2, TP53I11, TP53INP1, TPCN1, TPK1, TPX2, TRANK1, TRAPPC2, TRAPPC9, TRDMT1, TRERF1, TRIM24, TRIM3, TRIM31, TRIM32, TRIM34, TRIM39, TRIM4, TRIM41, TRIM47, TRIM5, TRIM59, TRIOBP, TRIP10, TRIP12, TRMO, TRMT10A, TRMT1L, TRMT6, TRPC4AP, TRPM4, TRPM7, TRPV1, TRRAP, TSACC, TSC2, TSC22D4, TSSK4, TST, TSTD1, TTC12, TTC3, TTC31, TTC39A, TTC8, TTI1, TTK, TUBGCP6, TUFT1, TUT1, TUT7, TWF1, TXN2, TXNRD2, TYK2, UBALD1, UBE2G2, UBE2I, UBE2J2, UBE3A, UBN1, UBOX5, UBR4, UFM1, UGT2B7, UHRF2, UMAD1, UNG, UNKL, UPF3B, UPK3B, UPRT, URGCP, USH1C, USO1, USP10, USP11, USP20, USP21, USP28, USP33, USP36, USP4, USP42, USP53, UVSSA, UXS1, VAMP4, VAMP8, VARS2, VAV1, VCL, VIPAS39, VMO1, VPS26A, VPS35L, VPS54, VPS8, VPS9D1, VSTM2L, WDR37, WDR45B, WDR62, WDR83, WDSUB1, WDTC1, WFS1, WIPI1, WIZ, WRAP53, XIAP, XPNPEP1, XPO7, XRCC3, XRCC4, XRRA1, YAF2, YIPF2, YJU2B, YPEL3, ZBTB34, ZBTB40, ZBTB7A, ZC3H11A, ZDHHC16, ZEB1, ZFP1, ZFP30, ZFP36, ZFP90, ZFPL1, ZFX, ZFYVE16, ZFYVE26, ZGRF1, ZHX1, ZKSCAN1, ZKSCAN3, ZMYM1, ZMYM3, ZMYM6, ZMYND11, ZNF10, ZNF107, ZNF112, ZNF138, ZNF140, ZNF142, ZNF16, ZNF18, ZNF180, ZNF189, ZNF19, ZNF2, ZNF200, ZNF211, ZNF213, ZNF219, ZNF222, ZNF225, ZNF232, ZNF235, ZNF250, ZNF266, ZNF273, ZNF287, ZNF3, ZNF30, ZNF300, ZNF316, ZNF32, ZNF326, ZNF35, ZNF358, ZNF37A, ZNF383, ZNF384, ZNF385A, ZNF410, ZNF417, ZNF419, ZNF432, ZNF438, ZNF446, ZNF461, ZNF484, ZNF487, ZNF496, ZNF507, ZNF510, ZNF512B, ZNF544, ZNF546, ZNF547, ZNF565, ZNF580, ZNF581, ZNF586, ZNF599, ZNF605, ZNF615, ZNF639, ZNF644, ZNF678, ZNF746, ZNF761, ZNF84, ZNG1E, ZNHIT6, ZNRF3, ZSCAN12, ZSCAN25, ZSCAN29, ZSCAN31, ZSCAN9
Column: 42003_2021_2095_MOESM10_ESM.xlsx-5A_Significant_isoforms-gene_name
Caption: detected 3569 differentially expressed isoforms across all samples (Supplementary Table 1 and Supplementary Data **8**)  Supplementary Data 8

Genes (325): A4GALT, ABHD14B, ABL2, ACAP3, ADAMTS9, ADCY7, AK4, ANK3, ANKHD1-EIF4EBP3, ANKRD12, AOX1, ARHGAP27, ARHGAP5, ARRB1, ASPHD1, ASTN2, ATF3, ATP5F1E, AURKAIP1, BATF2, BBLN, BCKDHB, BCL2L2-PABPN1, BICD2, BIRC7, BLM, BMPER, BORCS7, BORCS8-MEF2B, BRCC3, C1QTNF6, C1orf116, C21orf91, C3orf18, C5AR1, C6orf52, C9orf72, CASP8AP2, CCDC134, CCDC28B, CCDC78, CCL5, CCN5, CCNO, CD274, CDADC1, CDC14A, CDCA3, CDKN2C, CENPS-CORT, CEP43, CHRNB1, CHST11, CHTF18, CLDN2, CLN3, CMTM8, COG5, CORO7-PAM16, COXFA4L3, CPEB1, CRB3, CRYM, CSF3, CTDSPL, CX3CL1, CYB561D2, CYB5D1, DDC, DDX10, DEPDC7, DHRS13, DHRS9, DIAPH3, DNAAF3, DNAJB5, DNAL1, DOK1, DRAP1, EBP, EFNA4, EGFL7, EMILIN2, EPG5, EPOR, ERBB3, ERCC6L, ERV3-1, ETS1, EXD3, FAM149A, FBXL19, FBXO32, FBXW10B, FGFBP1, FGFR3, FGFR4, FILIP1, FSD1L, GAA, GBP2, GCAT, GCHFR, GCSH, GFRA1, GK, GLI4, GMPPB, GPANK1, GRAMD4, HELB, HERC3, HLA-F, HMSD, HNF1A, HNF4A, HOGA1, HOXB3, HYAL3, IFI16, IFI44L, IFIT3, IFT122, IGF2BP2, IGFLR1, IL12A, IL15RA, IL6, INCENP, IPO4, ITGB3BP, ITGB7, JMJD7, KCNG1, KIF1A, KIF20B, KIF21A, KLF16, KLHL21, KMT2B, KRT18, LRP4, LRRC37A3, LRRC75B, LZTS2, MAPK8IP2, MAST4, MATCAP1, MATN2, MCRIP1, MEGF8, MEIOB, METTL6, MGAT1, MICAL2, MICB, MINDY4, MKRN3, MMP17, MNMIP1, MOB3C, MPND, MPST, MTAP, MTRES1, MVD, MX1, MYCBP2, MYH14, MYLK, MYO5B, MYO9A, NAGK, NANOS1, NAV2, NCALD, NCF2, NDOR1, NDST2, NDUFC2, NEDD1, NFKBID, NPDC1, NPEPL1, NRM, NTF4, NTS, NXPE3, OCLN, OSBP2, PADI1, PBLD, PDK1, PEX11G, PEX16, PGF, PHAF1, PIDD1, PIK3IP1, PIK3R1, PILRA, PLA2G4C, PLAAT3, PLEKHG6, PMF1-BGLAP, POLR1H, POLR2J2, PPARA, PPM1N, PRIM2, PROC, PRODH, PRR5, PRSS16, PRSS23, PSMB10, PSTK, PTP4A3, PTRH1, PXMP4, RAB11FIP4, RAB30, RAP1GAP, RASAL2, RASGRP3, RASL11A, RDH5, REPS2, RGS14, RGS20, RHOBTB2, RIC3, RNASEK, RNF103-CHMP3, RNF123, RNF8, S100A2, SAMD11, SCAND1, SCG5, SCLY, SCNN1D, SERPINA1, SERPINB7, SERPINF1, SERPING1, SH3BP2, SLC16A3, SLC22A17, SLC23A1, SLC30A3, SLC35A5, SLC61A1, SMUG1, SNCG, SOD2, SP140L, SPHK1, SPNS2, SRGAP3, SRGN, ST6GAL2, ST6GALNAC6, STAMBP, STK33, STK40, SULT1A1, SYNPO, TADA2A, TBCK, TC2N, TCF20, TEX9, TICAM2, TMEM145, TMEM231, TMEM80, TMEM92, TMEM98, TMUB1, TNFSF12, TRANK1, TRDMT1, TRIM24, TRIM34, TRIM39, TRIM5, TRIM59, TRPV1, TSC22D4, TST, TTC39A, TTK, TUBGCP6, TXNRD2, UBALD1, UBE3A, UGT1A1, UNKL, UPK3B, USH1C, USP53, VMO1, VPS9D1, VSTM2L, WIZ, XRCC4, YPEL3, ZBTB7A, ZFP1, ZGRF1, ZMYM1, ZNF140, ZNF19, ZNF232, ZNF250, ZNF417, ZNF446, ZNF487, ZNF573, ZNF581, ZNF599, ZNF639, ZNHIT6, ZSCAN31
Column: 42003_2021_2095_MOESM10_ESM.xlsx-5B_Significant_genes-gene_name
Caption: detected 3569 differentially expressed isoforms across all samples (Supplementary Table 1 and Supplementary Data **8**)  Supplementary Data 8

Genes (365): A4GALT, AACS, ABCC2, ABCD1, ABCD3, ACAA1, ACAD9, ACAT2, ACLY, ACOT1, ACOT2, ACOX2, ACSS2, ACY3, ACYP1, ADCY5, ADH6, AGMAT, AGPAT2, AK1, AKR1C1, AKR1C4, AKR7A2, ALAD, ALDH18A1, ALDH1B1, ALDH1L1, ALDH3A1, ALDH3A2, ALDH3B1, ALDH4A1, ALDOA, ALG1, ALG12, ALG3, ALOX12, ALOX5, AMDHD2, ANAPC11, AOC2, AOC3, APRT, ARSA, ASNS, ASRGL1, ASS1, ATP10A, ATP1A3, ATP6V0C, B3GALT6, B3GAT3, B3GNT3, B4GALNT1, B4GALT2, B4GALT7, BCAT1, BCAT2, BCO1, BDH1, BSG, CAD, CANT1, CAT, CBR1, CBS, CDIPT, CES2, CHDH, CHKA, CHPF, CHPF2, CHST13, CHST7, CINP, CKB, CKMT1A, CNP, COASY, COMTD1, COQ2, COQ6, CPOX, CPS1, CPT1B, CRAT, CSAD, CTSA, CYB5D1, CYB5R3, CYP1A1, CYP1B1, CYP26A1, CYP3A7, CYP4F12, CYP4F3, DBI, DCTPP1, DCXR, DDC, DEGS2, DGAT1, DGKZ, DHCR24, DHCR7, DHFR, DHODH, DMGDH, DNMT1, DNMT3B, DOLPP1, DOT1L, DPEP1, DPM3, DTYMK, EBP, ECHS1, ENGASE, ENO3, ENTPD2, EPHX1, ETFDH, EXTL3, F2, FADS1, FADS2, FASN, FCSK, FDFT1, FDPS, FGA, FH, FLAD1, FPGS, FTL, FUT1, G6PC3, G6PD, GALK1, GALNT14, GALT, GAMT, GBA1, GCAT, GCLC, GDA, GGT1, GLA, GLDC, GLYCTK, GMPPA, GPAA1, GPT, GPX2, GPX3, GRHPR, GSR, GSS, GSTK1, GUK1, GUSB, GYG2, HADH, HAGH, HAS1, HGD, HIBCH, HIRIP3, HMBS, HMGCR, HMGCS1, HMOX2, HNMT, HS3ST1, HS6ST1, HSD11B1, HSD17B1, HSD17B10, HSD17B7, HSD3B7, HYAL3, IDH3G, IDI1, IDUA, IMPA2, IMPDH1, INPP5E, INPP5J, IP6K1, IP6K2, ISYNA1, ITPKA, IVD, KHK, KYAT1, LCAT, LHPP, MAN2C1, MCAT, MCEE, MDH1B, MGAT1, MGAT2, MGST2, MLYCD, MOGS, MPST, MTHFD1, MTHFD2, MVD, MVK, NAA10, NADSYN1, NAGA, NAGLU, NDUFAB1, NDUFB3, NEU4, NME1, NME4, NNMT, NOS2, NPR1, NSDHL, NT5C, NT5E, NUDT5, OGDH, P4HB, PAFAH1B3, PANK1, PC, PCBD1, PCCA, PCYT2, PDE3A, PDHA1, PDXK, PDXP, PEMT, PEPD, PFAS, PFKL, PGAM1, PGD, PGGHG, PGM2, PGP, PGS1, PHOSPHO1, PI4KB, PIGQ, PIK3C2B, PIK3R3, PIP5K1C, PISD, PKM, PLA2G4A, PLCB3, PLOD1, PLPP1, PLPP2, PMM2, PMVK, PNP, PNPLA3, PNPO, PPOX, PRDX3, PRODH, PRODH2, PRPS1, PTDSS2, PTGES2, PTGS1, PTPMT1, PYCR2, QDPR, QPRT, QTGAL, RBP4, RDH5, RPN1, RRM1, SAT1, SC5D, SCD, SCLY, SDHA, SDR16C5, SDSL, SEC11C, SEPHS1, SGSH, SLC12A2, SLC12A7, SLC16A10, SLC17A3, SLC19A1, SLC23A1, SLC25A1, SLC25A10, SLC25A11, SLC25A19, SLC25A21, SLC25A22, SLC25A4, SLC26A1, SLC26A9, SLC27A2, SLC27A3, SLC27A4, SLC27A5, SLC29A1, SLC29A2, SLC2A8, SLC34A3, SLC35A2, SLC35B2, SLC35C1, SLC37A4, SLC40A1, SLC46A1, SLC4A2, SLC4A8, SLC52A2, SLC5A6, SLC7A7, SLCO2B1, SLCO4A1, SMPD1, SMPD2, SMPD4, SOD1, SORD, SPHK2, SPR, SQLE, SRM, ST3GAL2, ST6GALNAC6, STARD3, SUCLG1, SUOX, TALDO1, TBXAS1, THTPA, TK1, TKT, TM7SF2, TPI1, TST, TXN, TXN2, TYMS, UCK1, UGCG, UGDH, UGT1A1, UGT1A6, UMPS, UQCR10, UQCR11, UROD, XDH, XYLT2
Column: 42003_2021_2095_MOESM9_ESM.xlsx-Series5-leadingGene
Caption: A549 and Calu-3 cells infected with SARS-CoV-2 with an MOI of 2 (Supplementary Data **7**)  Supplementary Data 7

Genes (64): ABCD1, ACHE, ALDH1A3, ALDH1L2, ALOX12B, ASNS, ATP10A, B3GNT5, B3GNT7, B4GALT5, BCAT1, CH25H, CHST11, CHSY3, CMPK2, CP, CTH, CYP11A1, CYP1A1, CYP1B1, DDO, DUOX1, ENPP2, FUT1, FUT3, GCNT4, GFPT2, GMPR, GPAT3, GPT2, HMOX1, IDO1, KMO, KYNU, LAP3, MTHFD2, NAMPT, NPR1, NT5C3A, PCK1, PDE4B, PIK3R2, PIP5K1B, PLA2G6, PSAT1, PTGS2, RDH16, SAT1, SDS, SLC12A6, SLC13A5, SLC15A3, SLC1A2, SLC1A4, SLC34A2, SLC3A2, SLC6A12, SLC6A9, SLC7A5, ST3GAL1, ST6GALNAC5, SYNJ1, TYMP, UGCG
Column: 42003_2021_2095_MOESM9_ESM.xlsx-Series7-leadingGene
Caption: A549 and Calu-3 cells infected with SARS-CoV-2 with an MOI of 2 (Supplementary Data **7**)  Supplementary Data 7

Genes (855): A4GALT, AACS, AADAC, AADAT, AASDHPPT, AASS, ABAT, ABCA1, ABCC1, ABCC2, ABCC3, ABCC4, ABCC8, ABCD1, ABCD3, ACAA1, ACAA2, ACACB, ACAD10, ACAD9, ACADL, ACADM, ACADS, ACADSB, ACADVL, ACAT1, ACAT2, ACE, ACHE, ACLY, ACMSD, ACO2, ACOT1, ACOT2, ACOT4, ACOT7, ACOT8, ACOX1, ACOX2, ACOX3, ACP1, ACP2, ACSL1, ACSL3, ACSL4, ACSL5, ACSS1, ACSS2, ACY1, ADA, ADCY6, ADH5, ADHFE1, ADK, ADO, ADSL, ADSS2, AFMID, AGA, AGL, AGMAT, AGPAT2, AGPS, AHCY, AHCYL2, AK2, AK3, AK4, AK5, AK7, AKR1A1, AKR1B1, AKR1C1, AKR1C4, AKR7A2, ALAD, ALAS1, ALB, ALDH18A1, ALDH1A1, ALDH1A2, ALDH1A3, ALDH1B1, ALDH2, ALDH3A1, ALDH3A2, ALDH3B1, ALDH4A1, ALDH5A1, ALDH6A1, ALDH7A1, ALDH9A1, ALDOA, ALDOC, ALG1, ALG12, ALG2, ALG3, ALG5, ALG6, ALG8, ALOX12B, ALPP, AMACR, AMD1, AMDHD1, AMDHD2, AMPD2, AMT, ANAPC11, ANPEP, AOC2, AOC3, AOX1, APOC1, APOE, APRT, AQP1, AQP9, ARG2, ARSA, ARSB, ASAH1, ASL, ASNS, ASRGL1, ASS1, ATIC, ATP10A, ATP1B1, ATP2B1, ATP6V0B, AUH, AZIN2, B3GALT5, B3GALT6, B3GAT3, B3GNT2, B3GNT3, B3GNT5, B4GALNT1, B4GALT1, B4GALT3, B4GALT5, B4GALT6, B4GALT7, BCAT1, BCAT2, BCKDHA, BCKDHB, BCO1, BLVRB, BPGM, BPNT1, BTD, C1GALT1, CA12, CA5B, CAD, CANT1, CARNS1, CAT, CBR1, CBR3, CBS, CD38, CDA, CDIPT, CDS2, CEL, CEPT1, CERK, CERT1, CES2, CH25H, CHDH, CHKB, CHPF2, CHPT1, CHST13, CHST14, CHST2, CHST3, CHST7, CINP, CKB, CKMT1A, CLTRN, CLYBL, CMAS, CMPK1, CMPK2, CNDP2, CNP, COASY, COMT, COMTD1, COQ2, COQ3, COQ6, COQ7, CP, CPA6, CPOX, CPS1, CPT1A, CPT1B, CPT1C, CPT2, CRAT, CRLS1, CROT, CS, CSAD, CSGALNACT1, CSGALNACT2, CTPS1, CTSA, CYB5D1, CYB5R3, CYBRD1, CYP17A1, CYP1B1, CYP24A1, CYP26B1, CYP27A1, CYP27B1, CYP2C9, CYP2D6, CYP2E1, CYP39A1, CYP3A5, CYP3A7, CYP4F12, CYP4F2, CYP4F3, CYP51A1, CYP7B1, DBI, DBT, DCK, DCTD, DCTPP1, DCXR, DDC, DECR1, DEGS1, DERA, DGAT1, DGKZ, DGUOK, DHCR24, DHCR7, DHFR, DHODH, DLAT, DLD, DLST, DNMT3A, DOLPP1, DPAGT1, DPM3, DPYD, DPYSL3, DTYMK, DUT, EBP, ECHDC2, ECHS1, ECI1, ECI2, EHHADH, ELOVL1, ELOVL4, ENGASE, ENO1, ENPP1, ENTPD1, ENTPD2, ENTPD4, EPHX1, EPHX2, ESD, ETFB, ETFDH, ETNK1, EXT1, EXTL3, F2, FADS1, FADS2, FAH, FASN, FCSK, FDFT1, FDPS, FECH, FGA, FH, FLAD1, FLVCR1, FMO5, FPGS, FPGT, FUCA1, FUCA2, FUT8, G6PC3, G6PD, GAA, GAD1, GAL3ST1, GALC, GALE, GALK1, GALNT12, GALT, GAMT, GANC, GAPDH, GART, GATM, GBA1, GBE1, GBGT1, GCAT, GCDH, GCH1, GCLC, GCNT1, GCNT3, GDA, GFPT1, GGCT, GGH, GGPS1, GGT1, GGT5, GK, GLA, GLB1, GLCE, GLO1, GLRX, GLUD1, GLUL, GLYCTK, GMDS, GMPPA, GMPR, GMPS, GNE, GNMT, GNPAT, GNPDA2, GNPNAT1, GNS, GOT1, GOT2, GPAM, GPAT3, GPD1, GPD2, GPI, GPT, GPT2, GPX3, GPX4, GRHPR, GSR, GSS, GSTK1, GSTZ1, GUK1, GUSB, GYG2, H6PD, HACL1, HADHA, HADHB, HAGH, HAL, HAS3, HEXA, HEXB, HGD, HIBADH, HIBCH, HIRIP3, HK1, HK2, HLCS, HMBS, HMGCL, HMGCR, HMGCS1, HMOX1, HNMT, HPD, HPRT1, HS2ST1, HS3ST1, HS3ST6, HSD11B1, HSD11B2, HSD17B1, HSD17B10, HSD17B4, HSD17B7, HSD3B7, IDH1, IDH2, IDH3A, IDH3G, IDI1, IDO1, IDS, IDUA, IMPA1, IMPDH1, INPP1, INPP4A, INPP5B, INPP5E, IP6K1, IP6K2, IPMK, IREB2, ISYNA1, ITPA, ITPKA, IVD, KDSR, KHK, KMO, KMT5A, KYAT1, KYNU, LAP3, LCAT, LDHB, LDHD, LHPP, LIPA, LIPC, LIPG, LOXL2, LRAT, LRP1, LTA4H, MAN1A2, MAN1B1, MAN2A1, MAN2B1, MAN2C1, MANBA, MAOA, MAT2B, MCAT, MCCC1, MCEE, MDH1, MDH2, ME1, ME2, MGAT1, MGAT2, MGAT3, MGAT4B, MGAT5, MGLL, MGST3, MLYCD, MMAA, MMUT, MOGS, MOXD1, MPI, MPST, MSMO1, MTAP, MTHFD1, MTHFD1L, MTHFD2, MTHFD2L, MTHFR, MTHFS, MTMR3, MTR, MVD, MVK, NAA10, NADK, NADSYN1, NAGA, NAGK, NAGLU, NAGS, NAMPT, NANP, NANS, NDST1, NDUFAB1, NDUFB9, NEU4, NIT2, NLN, NME1, NME2, NME3, NME4, NMNAT1, NMNAT2, NMNAT3, NMRK1, NNMT, NNT, NOS1, NPR2, NSDHL, NT5C, NT5C2, NT5C3A, NT5E, NT5M, NUDT12, NUDT2, NUDT5, NUDT9, OAT, ODC1, OGDH, OPLAH, OXCT2, OXSM, P4HA1, PAFAH2, PAICS, PANK3, PAOX, PAPSS1, PAPSS2, PC, PCBD1, PCCB, PCK1, PCYT1A, PCYT2, PDE10A, PDE4B, PDE9A, PDHA1, PDXK, PDXP, PECR, PEMT, PEPD, PFAS, PFKFB4, PFKP, PGAM1, PGAP1, PGD, PGGHG, PGK1, PGLS, PGM1, PGM2, PGM3, PGP, PGS1, PHGDH, PHOSPHO1, PHYH, PI4K2A, PI4KA, PI4KB, PIGB, PIGC, PIGF, PIGK, PIGL, PIGM, PIGN, PIGO, PIGV, PIGZ, PIK3C2A, PIK3C2B, PIK3CA, PIKFYVE, PIP4K2A, PIP5K1A, PIP5K1C, PIPOX, PISD, PKM, PLA2G10, PLA2G4A, PLA2G6, PLCB1, PLCE1, PLD1, PLD2, PLOD2, PLPBP, PLPP1, PLPP2, PLPP3, PMM1, PMVK, PNP, PNPLA3, PNPLA4, PNPO, PPA1, PPA2, PPAT, PPCDC, PPCS, PPOX, PRDX1, PRDX3, PRDX6, PRODH, PRODH2, PRPS1, PSAT1, PSPH, PTDSS1, PTDSS2, PTGES2, PTGES3, PTPMT1, PTS, PYCR1, PYCR2, PYGB, PYGL, QDPR, QPRT, RBKS, RBP4, RDH10, RDH11, RDH5, RFK, RPE, RPIA, RPL14, RPN2, RRM1, RRM2B, RWDD2A, SAT1, SC5D, SCARB1, SCD, SCLY, SCP2, SDHA, SDS, SDSL, SEPHS1, SERPINA3, SETD7, SGMS1, SGPL1, SGPP1, SGSH, SHMT2, SLC11A1, SLC11A2, SLC12A2, SLC12A4, SLC12A7, SLC13A4, SLC15A2, SLC15A3, SLC16A2, SLC16A3, SLC16A7, SLC17A1, SLC17A3, SLC17A5, SLC17A7, SLC18A2, SLC19A1, SLC19A3, SLC1A1, SLC1A4, SLC1A5, SLC20A1, SLC22A3, SLC22A4, SLC22A5, SLC23A1, SLC23A2, SLC24A1, SLC25A1, SLC25A10, SLC25A11, SLC25A12, SLC25A13, SLC25A14, SLC25A15, SLC25A16, SLC25A17, SLC25A19, SLC25A20, SLC25A21, SLC25A3, SLC25A4, SLC26A1, SLC26A2, SLC26A6, SLC26A9, SLC27A1, SLC27A2, SLC27A4, SLC27A5, SLC28A2, SLC29A1, SLC29A2, SLC29A3, SLC2A1, SLC2A11, SLC2A13, SLC2A3, SLC2A8, SLC30A1, SLC33A1, SLC34A3, SLC35A1, SLC35A2, SLC35A3, SLC35B2, SLC35B4, SLC35C1, SLC35D1, SLC35D2, SLC36A1, SLC36A4, SLC37A1, SLC37A4, SLC38A1, SLC38A2, SLC3A2, SLC40A1, SLC43A1, SLC46A1, SLC4A2, SLC4A5, SLC4A7, SLC4A8, SLC52A2, SLC52A3, SLC5A10, SLC5A3, SLC5A5, SLC5A6, SLC6A12, SLC6A4, SLC6A6, SLC6A8, SLC6A9, SLC7A1, SLC7A10, SLC7A11, SLC7A2, SLC7A5, SLC7A6, SLC7A7, SLC7A8, SLC7A9, SLC8A1, SLC9A1, SLC9A7, SLCO1A2, SLCO1B1, SLCO1B3, SLCO2B1, SLCO4A1, SMPD2, SMPD3, SMS, SOAT1, SOD1, SORD, SPCS3, SPHK2, SPR, SPTLC1, SQLE, SRD5A1, SRM, ST3GAL1, ST3GAL2, ST3GAL3, ST3GAL4, ST3GAL5, ST3GAL6, ST6GAL1, ST6GALNAC1, ST6GALNAC2, ST6GALNAC6, STARD3, STS, SUCLG1, SULT1A1, SULT1A3, SULT2B1, SUOX, SYNJ1, TALDO1, TBXAS1, TFRC, TGDS, THNSL1, THTPA, TK2, TKT, TM7SF2, TMLHE, TPI1, TPK1, TPP1, TRDMT1, TST, TXN, TXN2, TXNRD1, TXNRD2, TYMP, TYMS, UAP1, UCK1, UCK2, UEVLD, UGCG, UGDH, UGP2, UGT1A1, UGT2B7, UMPS, UPP1, UQCRC1, UROD, UROS, UST, UXS1, VNN1, XDH, XYLB, XYLT2
Column: 42003_2021_2095_MOESM9_ESM.xlsx-Series3-leadingGene
Caption: A549 and Calu-3 cells infected with SARS-CoV-2 with an MOI of 2 (Supplementary Data **7**)  Supplementary Data 7

Paper: PMC8128904 (part 1 of 3)
